Paper: PMC13681969
Gene lists read by software from the paper's tables and supplementary files (Rummagene). Names were converted to human gene symbols, whatever the organism studied; row order is not kept.

Column: mmc1.docx-1-Gene
Genes (19): ACACA ACADL ACAT2 ACSL1 APOB BHLHE40 BMAL1 CLOCK CPT1A CRY2 FASN IL10 IL6 NAMPT SCD SIRT1 SREBF1 SREBF2 VLDLR

Column: mmc1.docx-4-Symbol
Genes (232): ABAT ABCC8 ABCD3 ABCD4 ABCF3 ACAA1 ACBD7 ACOX2 ADH1C AGPAT3 AGXT ALAS1 ALG14 ANKLE2 ANKRD40 AP2M1 APOC3 ARMC8 ATAD1 ATF1 ATG16L1 BCL2L1 BCORL1 BICD2 BMAL1 BRAP BRPF1 BRWD3 BTBD1 BTBD2 BUD23 CDC123 CDK7 CDO1 CFDP1 CHLSN CHN1 CIAO2A CLDND1 CLIC4 CLOCK CNDP2 COPS2 COQ8A CRY1 CSTF3 CYB5B CYP1A2 CYP4F11 DCAF6 DDX3X DHX40 DKC1 DLEC1 DNAJB2 DNM1L DOCK11 DRAP1 DUSP7 DYNC1LI1 DYRK3 EDF1 EIF2D EIF3H EIF4A2 ENSA ERI1 ETAA1 EXD3 F10 FAM13A FETUB FXN GART GCLM GLDC GMDS GNMT GSTZ1 GTF2A1 GTPBP4 HBS1L HDGFL2 HECA HGD HNRNPA3 HNRNPU HRAS HYAL3 IL11RA IL7R ILRUN INTS13 IRAK2 ISG20L2 ITPRID2 KAT7 KIF7 KLF9 KLHDC7A LHPP LTAP1 LYSMD2 MAK16 MCAT MCCC2 MCRS1 MEA1 MEAF6 MED26 MED6 METRN MNT MPC1L MRPS6 MSL1 MYO16 MYOM3 NAP1L1 NAP1L4 NAPRT NCBP2 NDE1 NDFIP1 NF2 NFYC NPAS2 NR1D1 NR1D2 NR2F2 NT5DC4 NUDT15 PAFAH1B1 PAH PAICS PAPOLB PCYT2 PER3 PHF12 PHF19 PID1 PINX1 PMM1 POLR2C PPM1J PPP1R7 PPP6R2 PRPF38A PRPF40A PRPF6 PSEN2 PSMA1 PSMB4 PSMC1 PSMD13 PSME3IP1 PSMG2 PTP4A2 PURA RAB33B RAB3IP RAD18 RALGPS2 RANBP10 RAP1GDS1 RASSF3 RBBP4 RBM18 REEP6 RFXANK RNF20 RNF43 RNH1 RNPEPL1 RPL15 RPL26L1 RPP38 RSRC1 RUNDC1 SAMD11 SARDH SENP8 SERPINF2 SFT2D1 SHC1 SHF SIGIRR SIN3B SLC2A12 SLC35F6 SLC38A3 SLC6A12 SLCO1A2 SMIM7 SMNDC1 SMS SNX27 SPG21 SRSF10 STAU2 STRIP2 STX17 SYNJ2BP TADA3 TDO2 TDRD3 TMEM243 TOGARAM1 TOMM20 TP53INP1 TPD52 TPRG1L TRAF6 TTR UBAC2 UBE2A UBE2F UBR7 UROC1 VAPB VSNL1 WAC WDR43 WSB2 ZC3H12D ZC3H14 ZC3H15 ZDHHC13 ZMYND19 ZNF598 ZNF839 ZRANB2

Column: mmc1.docx-4-Symbol_1
Genes (224): ACSM5 ADH6 AGR3 ANP32E AP3S1 APOOL ARF1 ARFGAP3 ARL15 ARL2BP ARNT ATG5 BCL10 BHLHE40 BORCS5 C11orf58 C12orf75 C2orf76 C3 CABIN1 CAMTA1 CDK9 CEBPG CEP44 CHCHD10 CHST2 CIAO3 CLASP2 COX17 CROT CSK CSTB CTPS1 CTSK CWC15 CYB5D2 DDX10 DEF8 DLG3 DNAJC8 EAF1 EI24 EIF1AX EIF1B EIF3J EIF3K EIF3M ENTPD5 EPC2 ERCC3 ERMARD ETNPPL ETV3 EVI5L FCF1 FDX2 FGF7 FTCD FYTTD1 GCLC GGPS1 GPHRA GPR37L1 GTF2IRD1 HDGF HINT1 HMGB1 HNRNPR HS6ST2 IER3IP1 IGF2BP2 KARS1 KCNN1 LAS1L LRIF1 LRRC8C MAFK MAP2K1 MAPK8 MCCC1 MECOM MED20 MICOS10 MIER2 MLLT10 MLYCD MOCS2 MPC2 MPHOSPH10 MRPL17 MRPL40 MRPL58 MRPS28 MTPAP MTX2 MYD88 NADSYN1 NDUFB4 NFIL3 NKRF NMRK2 NPHP1 NPLOC4 NR2F1 NUCLEOLIN OIP5 OSTF1 PALM2AKAP2 PATJ PCIF1 PDRG1 PEX6 PFDN4 PGS1 PHC2 PITX2 PKP4 PLEKHA3 PLIN1 PMEPA1 POLR2D POLR3E PPP1R26 PPP1R8 PRKAB2 PRKAG1 PRKCE PRKRIP1 PRP4K PSMB1 PTGES3L PTPN2 PTPRU R3HDM1 RAC3 RAD54L2 RANBP9 RAP1B RAVER2 RBM45 RCC2 RDH10 REV1 RMP24 RNF11 RNF216 RNF34 RPL11 RPL12 RPL18A RPL19 RPL32 RPL4 RPS14 RPS15A RPS4Y1 RTRAF RUFY2 RUNX3 RXRG SBDS SBNO1 SCARB2 SCFD2 SENP6 SERBP1 SETD9 SGMS2 SINHCAF SIRT6 SLC18B1 SLC25A43 SMYD2 SNX11 SOX13 SPOP SRD5A3 ST7L STX10 TANC1 TATDN3 TCEA2 TEN1 TEX10 TFEB THG1L THOC3 TIMCC TMTC2 TNFAIP3 TOE1 TPD52L2 TRIM35 TRIP4 TRMT2A TRMT6 TRPM1 TUT4 TXNDC12 UBA3 UBALD1 UBALD2 UBB UBE2D1 UBE2E1 UBE2Z UMPS USP42 USP44 VEZF1 WDR45 XPA YIPF3 YOD1 ZBED1 ZBTB26 ZBTB5 ZBTB7A ZCCHC10 ZCCHC17 ZFYVE19 ZMAT2 ZNF277 ZNF407

Column: mmc1.docx-4-Symbol_2
Genes (219): ABCB1 ABHD17A ACP6 ADCY1 ADPRS AGO1 AIF1L AKAP8 AKR7L ALDOB ANGPT2 ARFIP1 ARMC7 ARPP21 ASF1A ATOH8 ATOSB BABAM2 BANP BTF3 BTF3L4 CAMKK1 CAPSL CARF CCND1 CDC73 CDYL2 CHCHD4 CHKA CHMP7 CHURC1 COMMD5 COPS3 COPS5 COX11 COX7A2 CPSF6 CRY2 CSNK2A2 CTDSPL2 CYP1A1 CYSTM1 DELE1 DGUOK DHX33 DMGDH DMTF1 DNAJB14 DNAJC27 DNTTIP1 DPYD DUS3L EIF2B2 EIF3E EIF4E2 ELMO2 ENOPH1 EPAS1 ESCO1 ETNK2 EXOC3 EXOSC2 F5 FAM174C FAM53B FASN FBRSL1 GAR1 GCAT GCDH GET4 GFER GRB14 GRB2 GSR GTF2E1 GTF3A H3-3A HACL1 HDAC3 HNRNPA1 HNRNPDL HSF2 IFT122 IGFALS KAT14 KLF15 LAMTOR2 LRP4 MAPK12 MCU MED30 MLF2 MLST8 MOB3A MORC4 MORF4L2 MRPL13 MRPL16 MRPL28 MRPL33 MRPL38 MRPL41 NCOA5 NDUFA5 NDUFAF4 NFIA NKIRAS1 NOC4L NOL11 NOM1 NOP53 NR2C1 NRF1 NUDC NXT2 OGFOD2 PARS2 PER2 PEX26 PEX5L PGPEP1 PHB2 POLD3 POLR2E POLR2F PPAT PPM1D PPP2R2A PRDX6 PRIMPOL PRKAG2 PRLR PRXL2A PSMA3 PSMA7 PSMB2 PSMC6 PSMD12 PSMD3 PSMD4 PSME3 RAB11A RAB21 RAB33A RAB5A RAD23A RANBP1 RASSF6 RBM7 RBPJL RBX1 REXO2 RMND5A RNF2 RNF4 RPL10A RPL13 RPL21 RPL23A RPL24 RPL27A RPL35 RPL35A RPL36AL RPL37 RPL6 RPL7L1 RPP30 RPS10 RPS13 RPS3 RPS3A RRM2B RRN3 RRP7A RUVBL1 S1PR2 SAP30BP SEH1L SERINC5 SET SGSM2 SH3GLB1 SLAIN2 SLC25A26 SLC25A33 SLC2A5 SNX17 ST6GAL1 STAG1 STK38 SUMO1 SUMO3 SUOX SWI5 SYTL4 TFPI2 THOC7 THRSP THUMPD1 TKFC TMEM38A TOR3A TPT1 TRPV2 TSN UBAC1 UBE2N UBTF UEVLD VAMP7 VTA1 WBP2 WDR45B WDR77 ZBTB1 ZBTB10 ZFAND3

Column: mmc1.docx-4-Symbol_3
Genes (230): ACAP2 ACSF2 AGFG1 AGL AGPAT5 AIP AK6 AKT1 ALDH9A1 ALYREF AMOTL2 ANKRD39 API5 APLF ARHGAP11B ARPC4 ARSI ATF3 ATG4A ATPAF2 ATXN3 BCAS2 BCS1L BECN1 BID BNIP2 BRCA2 BRD7 BZW2 C4A CACNA1H CAMK1G CAND2 CCDC93 CDC5L CENPX CFAP20 CHCHD3 CIDEA CNOT9 CNPY3 COPS7A CRADD CSDE1 CSE1L CSNK1G2 CXXC4 CXXC5 CYP3A4 DDX28 DDX31 DHTKD1 DPY19L4 DSTN DTD1 DUS1L DUSP5 E2F5 ECI2 EEFSEC EGR2 EIF3L ETF1 EXOG F2 F7 FAM193A FAM20A FAM76A FGL1 FNBP4 GARNL3 GARRE1 GATAD1 GATAD2A GATC GDAP2 GKAP1 GLUL GNPDA1 GPATCH1 GPBP1L1 GRHL3 GRIK4 GSDME GTF2E2 HCCS HEATR1 HIRA HNRNPA0 HNRNPL IFT38 IGF1 IGFBP4 IL18R1 INAFM2 INSIG1 KCNN3 KLHL38 LAMB3 LDB3 LONRF1 MALT1 MAP1LC3B MAT1A MCM3 MCUR1 MED18 MED8 METAP2 METTL13 MINAR1 MLLT6 MPHOSPH6 MRPL15 MRPL23 MRPL54 MRPS15 MRPS16 MRTO4 MSH2 MSI1 MTMR3 MTRES1 MYNN NACA NELFB NOP16 NR4A3 NRARP NSMCE2 NTHL1 NTMT1 NTN1 NUAK1 NUBP2 NUCKS1 NUP54 OAZ2 P4HA1 PAK4 PCBD2 PDCD7 PDCL3 PGRMC2 PNO1 POLR2H PPCDC PPIG PRELID3B PRKCZ PSMA5 PSMC2 PSMD10 PSMD7 PTCD3 RAB11FIP3 RAF1 RAN RASD1 RBM3 RGS1 RHOC RMC1 RMND1 RNF130 RNF220 RPA2 RPL29 RPL30 RPL34 RPRD1A RPS12 RPS16 RPS17 RPS20 RPS27A SAP130 SERINC3 SERPIND1 SIRT4 SLC17A5 SLC25A3 SLC35D4 SLC45A1 SLC4A1AP SMARCE1 SMIM20 SNRPD1 SNRPF SOCS5 SORL1 SP5 SPART SRGAP3 STK25 STYX SVEP1 SYDE2 TARDBP TASP1 TAX1BP1 TCEA1 THOC1 TIMM9 TM4SF1 TMEM11 TOB2 TOMM22 TRAPPC10 TSLIG1 TYMP UCK1 URM1 USP45 VASH1 VCPKMT VDAC2 VPS35L VPS4A VTI1B WIPF2 XDH XRCC2 XXYLT1 YBX1 ZBTB43 ZC3HC1 ZDHHC9 ZNF143

Column: mmc1.docx-5-Symbol
Genes (15): CMKLR1 CSTF3 DAD1 MANF NPAS2 NR1D1 NR1D2 P3H3 PER2 PER3 PRDX4 SCARF1 SERP1 SHOC2 SLC6A12

Column: mmc1.docx-5-Symbol_1
Genes (10): ARHGAP21 EIF2D INTS6 NEU3 P4HB RPN1 SACM1L SLC25A30 TMED10 VAT1

Column: mmc1.docx-5-Symbol_2
Genes (16): ACAA1 BMAL1 CASP8AP2 CHURC1 CILP CNOT12 CRY1 FKBP11 HERC3 KIF9 PFDN5 RPL7 SHANK3 SLC35B1 SRF TMEM243

Column: mmc1.docx-5-Symbol_3
Genes (16): ADAMTS7 ARHGEF16 CDKL5 DACH2 HSPG2 LATS2 MED29 MSRB1 MTMR2 PCDHGC5 PCOLCE2 PMM1 POGZ POLR2H RPL4 SSBP1

Column: mmc1.docx-6-Symbol
Genes (12): CASP8AP2 CMKLR1 CNOT12 DAD1 FKBP11 MANF P3H3 PRDX4 SCARF1 SERP1 SHOC2 SRF

Column: mmc1.docx-6-Symbol_1
Genes (7): CILP HERC3 KIF9 P4HB RPL7 SHANK3 SLC35B1

Column: mmc1.docx-6-Symbol_2
Genes (11): ARHGAP21 INTS6 MED29 NEU3 PCDHGC5 RPN1 SACM1L SLC25A30 SSBP1 TMED10 VAT1

Column: mmc1.docx-6-Symbol_3
Genes (11): ADAMTS7 ARHGEF16 CDKL5 DACH2 HSPG2 LATS2 MSRB1 MTMR2 PCOLCE2 PFDN5 POGZ

Column: mmc1.docx-7-Symbol
Genes (228): ABAT ABCC8 ABCD3 ABCD4 ABCF3 ACBD7 ACOX2 ADH1C AGPAT3 AGXT ALAS1 ALG14 ANKLE2 ANKRD40 AP2M1 APOC3 ARMC8 ATAD1 ATF1 ATG16L1 BCL2L1 BCORL1 BICD2 BRAP BRPF1 BRWD3 BTBD1 BTBD2 BUD23 CCND1 CDC123 CDK7 CDO1 CFDP1 CHLSN CHN1 CIAO2A CLDND1 CLIC4 CLOCK CNDP2 COPS2 COQ8A CYB5B CYP1A2 CYP4F11 DCAF6 DDX3X DHX40 DKC1 DLEC1 DNAJB2 DNM1L DOCK11 DRAP1 DUSP7 DYNC1LI1 DYRK3 EDF1 EIF3H EIF4A2 ENSA EPAS1 ERI1 ETAA1 EXD3 F10 FAM13A FETUB FXN GART GCLM GLDC GMDS GNMT GSTZ1 GTF2A1 GTPBP4 HBS1L HDGFL2 HECA HGD HNRNPA3 HNRNPU HRAS HYAL3 IL11RA IL7R ILRUN INTS13 IRAK2 ISG20L2 ITPRID2 KAT7 KIF7 KLF15 KLF9 KLHDC7A LHPP LTAP1 LYSMD2 MAK16 MCAT MCCC2 MCRS1 MEA1 MEAF6 MED26 MED6 METRN MNT MPC1L MRPL28 MRPL41 MRPS6 MSL1 MYO16 MYOM3 NAP1L1 NAP1L4 NAPRT NCBP2 NDE1 NDFIP1 NF2 NFIA NFYC NR2F2 NT5DC4 NUDT15 PAFAH1B1 PAH PAICS PAPOLB PCYT2 PHF12 PHF19 PID1 PINX1 POLR2C PPM1J PPP1R7 PPP6R2 PRPF38A PRPF40A PRPF6 PSEN2 PSMA1 PSMB4 PSMC1 PSMD13 PSME3IP1 PSMG2 PTP4A2 PURA RAB33B RAB3IP RAD18 RALGPS2 RANBP10 RAP1GDS1 RASSF3 RBBP4 RBM18 REEP6 RFXANK RNF20 RNF43 RNH1 RNPEPL1 RPL15 RPL26L1 RPL6 RPP38 RSRC1 RUNDC1 SAMD11 SARDH SENP8 SERPINF2 SFT2D1 SHC1 SHF SIGIRR SIN3B SLC2A12 SLC35F6 SLC38A3 SLCO1A2 SMIM7 SMNDC1 SMS SNX27 SPG21 SRSF10 STAU2 STRIP2 STX17 SYNJ2BP TADA3 TDO2 TDRD3 THOC7 TOGARAM1 TOMM20 TP53INP1 TPD52 TPRG1L TRAF6 TTR UBAC2 UBE2A UBE2F UBR7 UROC1 VAPB VSNL1 WAC WDR43 WSB2 ZC3H12D ZC3H14 ZC3H15 ZDHHC13 ZMYND19 ZNF598 ZNF839 ZRANB2

Column: mmc1.docx-7-Symbol_1
Genes (217): ABCB1 ABHD17A ACP6 ADCY1 ADPRS AGO1 AIF1L AKAP8 AKR7L ALDOB ANGPT2 ARFIP1 ARMC7 ARPP21 ASF1A ATOH8 ATOSB BABAM2 BANP BTF3 BTF3L4 CAMKK1 CAPSL CARF CDC73 CDYL2 CHCHD3 CHCHD4 CHKA CHMP7 COMMD5 COPS3 COPS5 COX11 COX7A2 CPSF6 CRY2 CSNK2A2 CTDSPL2 CXXC4 CYP1A1 CYSTM1 DELE1 DGUOK DHX33 DMGDH DMTF1 DNAJB14 DNAJC27 DNTTIP1 DPYD DUS3L EIF2B2 EIF3E EIF4E2 ELMO2 ENOPH1 ESCO1 ETNK2 EXOC3 EXOSC2 F5 FAM174C FAM53B FASN FBRSL1 GAR1 GATAD1 GCAT GCDH GET4 GFER GRB14 GRB2 GSR GTF2E1 GTF3A H3-3A HACL1 HDAC3 HNRNPA1 HNRNPDL HSF2 IFT122 IGFALS KAT14 LAMTOR2 LRP4 MAPK12 MCU MED30 MLF2 MLST8 MOB3A MORC4 MORF4L2 MRPL13 MRPL16 MRPL33 MRPL38 NCOA5 NDUFA5 NDUFAF4 NKIRAS1 NOC4L NOL11 NOM1 NOP53 NR2C1 NRF1 NUDC NUP54 NXT2 OGFOD2 PARS2 PEX26 PEX5L PGPEP1 PHB2 POLD3 POLR2E POLR2F PPAT PPM1D PPP2R2A PRDX6 PRIMPOL PRKAG2 PRLR PRXL2A PSMA3 PSMA7 PSMB2 PSMC6 PSMD12 PSMD3 PSMD4 PSME3 RAB11A RAB21 RAB33A RAB5A RAD23A RANBP1 RASSF6 RBM7 RBPJL RBX1 REXO2 RMND5A RNF2 RNF4 RPL10A RPL13 RPL21 RPL23A RPL24 RPL27A RPL34 RPL35 RPL35A RPL36AL RPL37 RPL7L1 RPP30 RPS10 RPS12 RPS13 RPS3 RPS3A RRM2B RRN3 RRP7A RUVBL1 S1PR2 SAP30BP SEH1L SERINC5 SET SGSM2 SH3GLB1 SLAIN2 SLC25A26 SLC25A33 SLC2A5 SLC35D4 SNX17 ST6GAL1 STAG1 STK38 SUMO1 SUMO3 SUOX SWI5 SYTL4 TFPI2 THRSP THUMPD1 TKFC TMEM38A TOR3A TPT1 TRPV2 TSN UBAC1 UBE2N UBTF UEVLD VAMP7 VASH1 VTA1 WBP2 WDR45B WDR77 ZBTB1 ZBTB10 ZFAND3

Column: mmc1.docx-7-Symbol_2
Genes (219): ACAP2 ACSF2 ADH6 AGL AGR3 AIP AKT1 AMOTL2 ANP32E AP3S1 APOOL ARF1 ARFGAP3 ARHGAP11B ARNT ARPC4 ATF3 ATXN3 BCL10 BECN1 BORCS5 BRCA2 BRD7 C12orf75 C2orf76 C3 CABIN1 CACNA1H CAND2 CCDC93 CENPX CEP44 CIDEA CLASP2 CNOT9 CNPY3 COPS7A CRADD CROT CSNK1G2 CWC15 CYP3A4 DDX10 DDX28 DDX31 DEF8 DLG3 DNAJC8 DPY19L4 DTD1 DUS1L EGR2 EIF1B EIF3K EPC2 ETF1 EVI5L F7 FAM20A FAM76A FDX2 FGF7 FGL1 GARNL3 GATAD2A GCLC GDAP2 GGPS1 GKAP1 GLUL GNPDA1 GPBP1L1 GTF2E2 HINT1 HMGB1 HS6ST2 IER3IP1 IGF1 IGFBP4 INSIG1 KARS1 KLHL38 LAMB3 LAS1L LDB3 LRIF1 MAFK MAP1LC3B MAP2K1 MAPK8 MAT1A MCCC1 MCM3 MECOM MED18 MED8 METAP2 MINAR1 MLLT10 MLLT6 MLYCD MOCS2 MPC2 MPHOSPH6 MRPL15 MRPL17 MRPL23 MRPS15 MRPS28 MRTO4 MSH2 MSI1 MYD88 NACA NDUFB4 NELFB NFIL3 NOP16 NPHP1 NPLOC4 NR4A3 NTHL1 PAK4 PALM2AKAP2 PCBD2 PEX6 PHC2 PITX2 PKP4 PLIN1 PNO1 PPCDC PPIG PRELID3B PRKAG1 PRKCE PRP4K PSMA5 PSMB1 PSMC2 PSMD7 PTCD3 PTPN2 RAB11FIP3 RAD54L2 RAN RAP1B RBM3 RGS1 RHOC RMND1 RMP24 RNF130 RPA2 RPL29 RPL30 RPRD1A RPS17 RPS27A RPS4Y1 SAP130 SCARB2 SENP6 SERINC3 SERPIND1 SGMS2 SIRT4 SLC18B1 SLC45A1 SMARCE1 SMIM20 SNRPF SOCS5 SORL1 SOX13 SRD5A3 SRGAP3 STK25 STX10 SYDE2 TANC1 TARDBP TASP1 TCEA2 TEN1 TIMM9 TM4SF1 TMEM11 TMTC2 TOE1 TOMM22 TRAPPC10 TRIP4 TSLIG1 TYMP UBALD2 UBE2E1 UCK1 URM1 USP45 VCPKMT VDAC2 VPS4A VTI1B WDR45 XPA XRCC2 XXYLT1 YIPF3 YOD1 ZBTB26 ZBTB5 ZC3HC1 ZCCHC10 ZCCHC17 ZDHHC9 ZNF143 ZNF277 ZNF407

Column: mmc1.docx-7-Symbol_3
Genes (225): ACSM5 AGFG1 AGPAT5 AK6 ALDH9A1 ALYREF ANKRD39 API5 APLF ARL15 ARL2BP ARSI ATG4A ATG5 ATPAF2 BCAS2 BCS1L BHLHE40 BID BNIP2 BZW2 C11orf58 C4A CAMK1G CAMTA1 CDC5L CDK9 CEBPG CFAP20 CHCHD10 CHST2 CIAO3 COX17 CSDE1 CSE1L CSK CSTB CTPS1 CTSK CXXC5 CYB5D2 DHTKD1 DSTN DUSP5 E2F5 EAF1 ECI2 EEFSEC EI24 EIF1AX EIF3J EIF3L EIF3M ENTPD5 ERCC3 ERMARD ETNPPL ETV3 EXOG F2 FAM193A FCF1 FNBP4 FTCD FYTTD1 GARRE1 GATC GPATCH1 GPHRA GPR37L1 GRHL3 GRIK4 GSDME GTF2IRD1 HCCS HDGF HEATR1 HIRA HNRNPA0 HNRNPL HNRNPR IFT38 IGF2BP2 IL18R1 INAFM2 KCNN1 KCNN3 LONRF1 LRRC8C MALT1 MCUR1 MED20 METTL13 MICOS10 MIER2 MPHOSPH10 MRPL40 MRPL54 MRPL58 MRPS16 MTMR3 MTPAP MTRES1 MTX2 MYNN NADSYN1 NKRF NMRK2 NR2F1 NRARP NSMCE2 NTMT1 NTN1 NUAK1 NUBP2 NUCKS1 NUCLEOLIN OAZ2 OIP5 OSTF1 P4HA1 PATJ PCIF1 PDCD7 PDCL3 PDRG1 PFDN4 PGRMC2 PGS1 PLEKHA3 PMEPA1 POLR2D POLR3E PPP1R26 PPP1R8 PRKAB2 PRKCZ PRKRIP1 PSMD10 PTGES3L PTPRU R3HDM1 RAC3 RAF1 RANBP9 RASD1 RAVER2 RBM45 RCC2 RDH10 REV1 RMC1 RNF11 RNF216 RNF220 RNF34 RPL11 RPL12 RPL18A RPL19 RPL32 RPS14 RPS15A RPS16 RPS20 RTRAF RUFY2 RUNX3 RXRG SBDS SBNO1 SCFD2 SERBP1 SETD9 SINHCAF SIRT6 SLC17A5 SLC25A3 SLC25A43 SLC4A1AP SMYD2 SNRPD1 SNX11 SP5 SPART SPOP ST7L STYX SVEP1 TATDN3 TAX1BP1 TCEA1 TEX10 TFEB THG1L THOC1 THOC3 TIMCC TNFAIP3 TOB2 TPD52L2 TRIM35 TRMT2A TRMT6 TRPM1 TUT4 TXNDC12 UBA3 UBALD1 UBB UBE2D1 UBE2Z UMPS USP42 USP44 VEZF1 VPS35L WIPF2 XDH YBX1 ZBED1 ZBTB43 ZBTB7A ZFYVE19 ZMAT2
